Source: Rummagene, which extracts columns of genes from supplementary tables. Genes are given as human symbols even where the study used another organism, and not in the table's order.

Genes (213): UNC13A, ABCC9, KCTD12, SERPINI1, H1-0, DHRS2, IL1B, GDAP1, DNAI3, PLAC9, FZD8, AHNAK2, CRYM, PLK3, TIPE3, S100A7, RTL5, REP15, KCNK3, BTG2, KRT34, C6orf141, HES2, HMOX1, ESM1, SEL1L3, SLC20A1, NUPR1, AKR1B10, DISP2, THBD, PMAIP1, ATP6V0D2, FCRLA, HDAC9, SYP, ACTBL2, CCND1, GFPT2, SERPINB7, CMBL, L1CAM, MMP3, SLC37A2, SULF2, PCSK1, ZNF596, INPP5D, SPATA18, NOG, PDE2A, TNNT1, CRYBG1, OASL, ITGA2, IL1A, FUOM, POPDC3, ANGPTL4, JAG1, BATF2, MDM2, H1-2, OSGIN1, SPANXB1, IL1RAPL1, G0S2, STMN3, TP53I3, GPAT3, SLC6A15, PMEPA1, SPP1, ISLR2, PTGS2, C3AR1, THSD1, SBSN, TG, TGFA, ROBO3, DCLK1, SCN2A, SERPINA1, CDK17, CATSPERG, DUSP6, TMEM158, TMC7, CDH10, H2BC5, AREG, GRIP1, TNFRSF10A, RGS17, SPANXA2, CLCA2, PTPN6, DHRS9, GADD45A, TIGAR, IGFBP1, SPANXC, GRB14, PNCK, ADAMTS1, HSPA4L, VEGFA, IRF5, PGF, LRATD1, EGR2, BEX2, CSF3, ICA1, SACK1H, GALNT12, PCDH1, ACOX2, TPRN, PI3, CYSRT1, DMKN, SPX, PDE3A, ASNS, IFNE, VGF, TNFSF15, CALB2, DUSP5, SPATA24, ARHGAP22, KCNG1, NECTIN4, SOCS2, APOBEC3C, PORCN, ODAPH, PRKCD, EPHB6, BEST3, FAM131C, TUBB4A, PLAT, NDRG1, GAL3ST4, NGFR, BMP2, RRAD, IL33, ZBBX, SNAI2, SERPINB2, CRACDL, EDA2R, SUGCT, KLF5, ZPLD1, IGFBP3, TIMP4, DPYSL4, GPR3, KLHL29, PTPRR, CES2, FAM25A, CDKN1A, ATF3, PLCL2, FDXR, ANK1, SDSL, SLC6A13, HBEGF, ARPP21, OSCAR, SLC9A1, EGR3, GLYATL1, NAV3, OAS1, CDH15, MEIS3, GREB1, FAS, HPX, KCNC4, ACER2, RAB39B, KRTAP2-3, PDGFA, NR4A3, KLF4, CDCP1, OSBP2, SAT1, CHAC1, BHLHE40, ZNF79, H2BC4, ULBP2, H4C8, INHBA, CCL20, KRTAP1-5, PTHLH, H2BC11, DRAXIN, TCEA3, SESN2, PHLDB3, IL2RG
Column: 41389_2018_72_MOESM13_ESM.xlsx-Sheet1-Supplementary_Table_S3_List_of_up-regulated_genes_in_Noc_16h_vs_Ctrl
Caption: of upregulated and downregulated genes from RNA-seq data can be found in Supplementary Tables S1-**S3**  Supplementary Table S3

Genes (211): FZD8, CDCP1, TIGAR, CDH15, NGFR, HMOX1, ASNS, PDE2A, SULF2, IL1B, C6orf141, TMC7, PGF, CCND1, CRYM, CLCA2, G0S2, HDAC9, TNNT1, CATSPERG, BEX2, SPP1, DPYSL4, INPP5D, ACTBL2, RTL5, GRB14, SLC9A1, TG, SPANXB1, SERPINA1, DUSP5, PCSK1, SERPINB7, SDSL, EGR2, ISLR2, ICA1, NDRG1, ADAMTS1, KLF5, ARPP21, STMN3, DRAXIN, CDK17, IGFBP1, DMKN, FAM25A, FUOM, FAM131C, VEGFA, INHBA, FAS, PTPN6, IL33, NR4A3, S100A7, SPATA24, ZBBX, IL2RG, ABCC9, AREG, DHRS9, ACER2, TPRN, GLYATL1, ZNF79, GREB1, KCNG1, SERPINB2, ANK1, TMEM158, KCNK3, ARHGAP22, TP53I3, RAB39B, NECTIN4, GADD45A, PTHLH, MMP3, SOCS2, PNCK, HSPA4L, AKR1B10, KRTAP1-5, PLK3, GPR3, KLF4, PORCN, SLC37A2, ROBO3, ATP6V0D2, POPDC3, H1-2, GFPT2, THSD1, H2BC5, CDKN1A, RGS17, SESN2, TIMP4, OASL, BHLHE40, ULBP2, DNAI3, ACOX2, KRT34, H2AC18, SCN2A, SLC20A1, FDXR, CHAC1, EGR3, SEL1L3, DUSP6, ODAPH, L1CAM, ZPLD1, DHRS2, PTPRR, THBD, SNAI2, CMBL, SLC6A15, TIPE3, H1-0, NOG, CES2, AHNAK2, MDM2, PMEPA1, TGFA, OAS1, PCDH1, PHLDB3, H2BC11, IL1A, SYP, ATF3, APOBEC3C, PI3, KCNC4, RRAD, H4C8, GALNT12, EPHB6, GDAP1, OSGIN1, SBSN, ITGA2, CSF3, KRTAP2-3, C3AR1, BMP2, OSCAR, HES2, SUGCT, ESM1, PMAIP1, DCLK1, NUPR1, PRKCD, GRIP1, PLAC9, SPANXA2, DISP2, SLC6A13, PLCL2, IL1RAPL1, CYSRT1, PTGS2, BATF2, TCEA3, BTG2, SPATA18, HPX, NAV3, CALB2, UNC13A, SPX, EDA2R, OSBP2, IGFBP3, VGF, ZNF596, GAL3ST4, IRF5, SACK1H, MEIS3, SPANXC, BEST3, SAT1, KLHL29, IFNE, PDE3A, JAG1, CDH10, TNFRSF10A, PLAT, TNFSF15, REP15, ANGPTL4, HBEGF, CCL20, CRACDL, SERPINI1, LRATD1, KCTD12, PDGFA, TUBB4A, FCRLA
Column: 41389_2018_72_MOESM13_ESM.xlsx-Sheet1-Unnamed_1
Caption: of upregulated and downregulated genes from RNA-seq data can be found in Supplementary Tables S1-**S3**  Supplementary Table S3

Genes (36): PGF, BMP2, ATF3, GDF15, PMAIP1, PTGS2, MMP1, LRG1, S100A7, TNFRSF10B, DNMT1, HMGB1, WNT5A, PIM1, PTHLH, SPATA18, NSD2, GAPDH, EZH2, HMOX1, ARL6IP1, BTG2, L1CAM, PMEPA1, DEK, PDGFA, SPP1, CCL20, ITGA2, ANGPTL4, DDIT3, IL6, AREG, TNFRSF10A, FGF2, INHBA
Column: 41389_2018_72_MOESM14_ESM.docx-1-Gene
Caption: of p21 and p27 was analysed using H score as described in Supplementary Table S**8**  Supplementary Table S4-S8

Genes (5): CCL2, MMP9, CCL5, IL6, MMP2
Column: 41389_2018_72_MOESM14_ESM.docx-2-Gene
Caption: of p21 and p27 was analysed using H score as described in Supplementary Table S**8**  Supplementary Table S4-S8

Genes (272): CDCA3, CEP55, MND1, CLSPN, POC1A, TRAIP, CDC45, CEBPD, TTK, C1QTNF2, KIF14, LMNB1, RUMY4, NEK2, AURKB, BAMBI, DLGAP5, CKS1B, FAM110A, BIRC5, DSN1, ATAD5, SPAG5, TYMS, DHFR, SCARA3, ASPM, HJURP, POLE, LIN9, TPX2, CDT1, PIM1, ELOVL2, DBF4, MTFR2, GINS2, MELK, FOXM1, BUB1, GTSE1, CTSV, SPIN4, MYBL2, ORC6, POLQ, SAP30, H2AX, PTGIS, CCNB1, FAM111B, NEMP1, POLE2, CDK1, SAPCD2, DNMT1, MCM2, CENPN, KIF18A, TMT1A, MKI67, CKAP2L, ASF1B, PIMREG, TMPO, OIP5, MNS1, C5orf34, RAD21, FBXO43, FANCG, PARPBP, NUP210, CDC7, H2AZ1, NANOS1, TIMELESS, MCM8, PTTG1, MCM6, XRCC2, DNA2, EPOR, C4orf46, CDCA8, DEPDC1B, PSRC1, HROB, WEE1, MBOAT1, SKA3, ECT2, HMMR, SACK1D, GINS1, STIL, CRISPLD2, DSCC1, FANCD2, CNTRL, RACGAP1, CENPM, TEDC1, DIAPH3, EZH2, CDC20, NASP, CENPQ, CKS2, ZNF367, PKMYT1, SHCBP1, PRC1, NUF2, MCM4, TCF19, TUBD1, HMGB2, KIF22, MIS18BP1, KNSTRN, SASS6, TMEM71, BLM, HELLS, PRR11, KIF23, BUB1B, NDE1, HAUS8, COL4A4, KPNA2, LIG1, SMC2, ESPL1, ZWINT, NDC1, TICRR, KIF20B, EMP2, BRCA1, MCM5, CENPF, PHF19, NID1, CIP2A, WDR62, CKAP2, TONSL, ORC1, GINS3, CPAP, IQGAP3, SOX11, CBR3, C5, SYNPO2, TK1, SPDL1, CDK2, WDR76, CENPI, RTKN2, CDCA5, RAD51, CCNF, ICA1L, BRIP1, RRM2, PRIM2, TOP2A, FBXO5, RAD51AP1, RFC3, ARL6IP1, POLA1, UBE2T, RRM1, NMU, CEP128, POLA2, NRM, KIFC1, FANCA, SGO2, ATOH8, RFC2, ACKR3, APOBEC3B, CDKN3, CDKN2C, CDC6, NEIL3, RPL39L, PPL, UBE2C, CENPW, MYB, HYLS1, PCLAF, CENPK, PLK4, PDE7B, TACC3, KIF20A, TEDC2, NCAPG, FHL1, TROAP, VCAM1, TRIM59, MCM3, RBL1, E2F1, APOBEC3A, CENPE, ATAD2, C21orf58, FANCI, KIF11, IGFBP4, MCM7, PLK1, TMSB15A, KIF15, CEP192, SPC25, SKA1, RUMY2, USP1, KIF18B, ARHGAP11A, GMNN, IMPA2, NCAPG2, PBK, CDC25B, AURKA, VRK1, NUSAP1, HMGN2, E2F8, KIF4A, DEK, SMC4, CENPU, ACBD7, DEPDC1, CDCA2, ANLN, CCNA2, GPSM2, PIF1, EXO1, NRGN, INCENP, MAD2L1, E2F2, CIT, RMI2, CDCA7, NCAPH, LRRCC1, CCNB2, DBF4B, CENPH, NEURL1B, NDC80, GAS2L3, STMN1, SGO1, KIF2C
Column: 41389_2018_72_MOESM11_ESM.xlsx-Sheet1-Supplementary_Table_S1_List_of_down-regulated_genes_common_to_Noc_8h_vs_Ctrl_and_Noc_16h_vs_Ctrl
Caption: of upregulated and downregulated genes from RNA-seq data can be found in Supplementary Tables **S1**  Supplementary Table S1

Genes (273): WEE1, PSRC1, UBE2C, E2F8, EZH2, NRM, ICA1L, C5orf34, NEURL1B, PRC1, CDCA3, C5, RFC3, MCM4, IMPA2, NCAPH, CDKN2C, E2F1, PIF1, MCM8, ASPM, SGO2, CRISPLD2, PLK4, MND1, RAD51AP1, TK1, DSCC1, ARL6IP1, CPAP, SMC2, ATOH8, INCENP, SACK1D, NCAPG2, KIF23, CEP192, CDCA7, ACKR3, PBK, BUB1, GPSM2, ATAD5, GINS2, MYBL2, KIF20A, CKS1B, POC1A, MBOAT1, RRM2, CDCA5, CENPM, CDC25B, POLA2, CKS2, GMNN, TTK, MCM2, TOP2A, CENPE, DLGAP5, CDC20, FOXM1, TYMS, SPAG5, ARHGAP11A, PKMYT1, DNA2, RFC2, BIRC5, STMN1, TACC3, MKI67, PARPBP, SGO1, NRGN, NEK2, XRCC2, BUB1B, SOX11, TPX2, E2F2, RMI2, CEP55, GAS2L3, RPL39L, IQGAP3, POLE, ASF1B, ELOVL2, AURKA, KIF4A, FAM111B, TONSL, CBR3, WDR76, SAPCD2, DHFR, ECT2, KIF18B, CNTRL, HMGN2, PCLAF, KIFC1, SPIN4, PIMREG, CDC6, CDCA2, CDK2, KIF20B, NMU, NUF2, USP1, CDC7, MCM3, EXO1, NUP210, NDE1, STIL, LIN9, HJURP, CCNA2, KIF11, GTSE1, TRAIP, APOBEC3A, TMEM71, ARHGAP11B, DEPDC1, PHF19, HELLS, VCAM1, RTKN2, GINS1, EMP2, UBE2T, PRIM2, CCNB2, CENPF, IGFBP4, MCM5, PTTG1, FANCI, RUMY4, MIS18BP1, CENPH, SHCBP1, FANCG, TIMELESS, TROAP, ZWINT, MCM7, PIM1, TEDC2, PDE7B, NEMP1, APOBEC3B, GINS3, PLK1, BRCA1, H2AZ1, SPDL1, POLQ, MCM6, ATAD2, DBF4, RAD51, C1QTNF2, CDK1, CIT, HYLS1, TICRR, CDC45, CDT1, NASP, SAP30, CCNF, VRK1, NDC80, CEP128, COL4A4, CIP2A, RAD21, NUSAP1, DBF4B, FAM110A, CENPU, PTGIS, MNS1, POLE2, TEDC1, RACGAP1, CENPW, RRM1, EPOR, LMNB1, BAMBI, TMPO, TMSB15A, CLSPN, DNMT1, CTSV, HROB, CCNB1, HMGB2, FANCA, MYB, CENPN, RUMY2, NCAPG, NDC1, ACBD7, ORC6, CENPI, CEBPD, OIP5, LIG1, FBXO43, SCARA3, KPNA2, CKAP2L, WDR62, CENPQ, ANLN, ESPL1, CDKN3, SMC4, SASS6, MELK, LRRCC1, FANCD2, DSN1, NEIL3, KIF22, MTFR2, CENPK, KIF18A, TCF19, NID1, NANOS1, SYNPO2, PPL, BLM, CKAP2, DIAPH3, KIF2C, HAUS8, MAD2L1, SPC25, FBXO5, KIF14, BRIP1, ZNF367, AURKB, PRR11, SKA1, TUBD1, TRIM59, C21orf58, CDCA8, KIF15, TMT1A, FHL1, SKA3, RBL1, POLA1, H2AX, ORC1, DEPDC1B, KNSTRN, HMMR, C4orf46, DEK
Column: 41389_2018_72_MOESM11_ESM.xlsx-Sheet1-Unnamed_1
Caption: of upregulated and downregulated genes from RNA-seq data can be found in Supplementary Tables **S1**  Supplementary Table S1

Genes (413): SASS6, APOBEC3A, PPL, MELK, SCARA3, TRAIP, MYB, ARTN, MCM7, SMC4, ORC1, KIF4A, RPL39L, DSN1, ACBD7, KIF15, CNTRL, CEP55, XRCC2, HELLS, GLYATL2, ARL6IP1, BMP4, DEK, MCM8, CENPO, CENPU, GEN1, BAMBI, HIRIP3, NUP35, TMEM97, ATRNL1, GPSM2, PDE1A, HMGN2, HADH, WDHD1, ASRGL1, NUF2, KIF18A, IMPA2, STIL, PSMC3IP, SRSF2, DNA2, E2F2, PCLAF, C4orf46, ZNF714, TOP2A, POGLUT3, TRIP13, IGFBP5, DEPDC1B, PLK1, H2AZ1, HNRNPA1, RFC3, AURKA, MEST, USP1, BUB1B, CCDC80, LMNB1, ZNF724, LOXL2, WDR62, SPC24, ICA1L, PIF1, ARHGAP19, H2AX, TMSB15A, UBE2S, RAD51AP1, CDCA8, SACK1D, SMC2, POSTN, KIF14, PIMREG, HMGB2, CEP128, TEDC2, CENPM, CCDC138, UBE2C, EFEMP1, FBXO43, PTN, DTL, KNL1, BRIP1, ECT2, SAPCD2, DEPDC1, OPN1SW, SYT12, ORC6, GGH, SAP30, CDCA3, NEIL3, PLCE1, CDC20, ZNF367, DLGAP5, GTSE1, INCENP, SCML2, HMGB3, GINS2, TXNDC16, TMEM106C, HYLS1, DBF4, C21orf58, SKA3, BIRC5, AURKB, G2E3, WEE1, NUDT1, KNSTRN, ATAD5, MKI67, FAM111B, TEDC1, RRM1, COL4A1, CDC6, POLA1, NEMP1, PBK, MCM6, CDK2, NSD2, CEP57L1, ELOVL2, E2F8, PSRC1, DHFR, FOXM1, POLE, RPA3, CDC7, CKS1B, NID1, KIF22, ARHGAP11A, ATAD2, CENPH, ASF1B, ADAMTS15, SPDL1, CLSPN, USP13, CDCA2, KIF2C, C9orf40, NCAPG, BRCA1, CENPK, GBP2, KIF18B, RACGAP1, FILIP1L, OLFML2B, CEP70, CENPQ, HMMR, POLQ, CENPF, MSH2, DAPK2, DBF4B, KIF20A, WDR76, C1QTNF2, SULF1, MCM10, JPH2, RECQL4, TMEM71, CENPE, ANP32E, GJC1, FAM110A, STK17B, TICRR, BUB1, IDH2, HAUS8, SCLT1, RRM2, PARPBP, PRC1, RAD54L, VRK1, CIT, CDKN3, RFC2, NCAPH, PDE1C, FANCG, DNMT1, NANOS1, CCDC150, TIMELESS, ATOH8, ITGA10, NEK2, TYMS, LMOD1, KIF20B, CDC25A, SKP2, NASP, CD34, EMP2, SGO1, TUBD1, CKAP2L, SPAG5, CEP44, FANCI, GMNN, NCAPD2, GAS6, POLE2, HROB, RBL1, VIT, SKA1, MXD3, CDCA7L, MIS18BP1, GPR19, KPNA2, PDE7B, COL4A2, CFHR1, RUMY4, LRRCC1, GINS1, MOXD1, STMN1, CENPI, CCNB2, PSG1, BRCA2, RPL22L1, RMI2, COL4A4, POLA2, C5orf34, TPX2, PRR11, KIFC1, CDC45, NDC1, TNFRSF11B, SPC25, DUT, SOX11, SUV39H1, EXO1, CDT1, ATP23, NMU, ZWINT, FANCD2, CEBPD, RAD21, POC1A, SUN2, CEMIP, MCM5, DSCC1, SHCBP1, ESCO2, MZT1, LDB3, NCAPG2, MCM2, PIM1, KCNK2, TK1, IGFBP4, TTK, EZH2, DIAPH3, CLEC2D, PRIM2, RTKN2, MND1, E2F1, CIP2A, NDE1, TONSL, NDC80, PKMYT1, FANCB, IQGAP3, RMI1, LMNB2, LIN9, DDX11, CDKN2C, TCF19, NRGN, PRELP, CDCA5, RUMY2, FIGNL1, CKS2, NUP210, JADE1, CEP78, DTYMK, VCAM1, CCL2, COL14A1, KIF23, GINS3, COQ2, TRIM59, OIP5, PLK4, NRM, CENPN, GPR137C, KIF11, NRXN3, EPOR, BLM, ANLN, NUSAP1, GINS4, SYNPO2, TMSB15B, MBOAT1, LIG1, MTFR2, SHMT1, HNRNPA1L2, CDC25C, FIRRM, TROAP, FANCA, H2AZ2, CTNNAL1, FAM20C, CLDN11, REXO5, CPAP, CDC25B, CCNF, BCL2L12, CRISPLD2, PHF19, PARP2, CEP192, CCHCR1, MEGF6, NCAPH2, DNMT3B, LBR, CBR3, FBXO5, ITIH3, GAS2L3, CDCA7, ASPM, MAD2L1, SPIN4, GKAP1, FKBP5, TMPO, NEURL1B, APOLD1, HMGB1, SUV39H2, LCORL, DDIAS, TMT1A, ACKR3, HSPA2, MCM3, UBE2T, SGO2, CKAP2, ESPL1, RAD51, FHL1, MYBL2, CCNA2, MCM4, RFWD3, CTSV, CDK1, APOBEC3B, CCNB1, TACC3, CNNM1, PTTG1, MNS1, PTGIS, HJURP, AFG2A, CENPW, C5
Column: 41389_2018_72_MOESM12_ESM.xlsx-Sheet1-Supplementary_Table_S2_List_of_down-regulated_genes_in_Noc_16h_vs_Ctrl
Caption: Supplementary Table S2

Genes (413): UBE2T, ATP23, FAM110A, SUV39H2, H2AZ1, IGFBP5, NCAPG, SHCBP1, RUMY4, TICRR, SULF1, UBE2S, LCORL, ESCO2, CENPM, NSD2, LIG1, MCM7, CDCA5, KIF2C, STMN1, APOLD1, PSMC3IP, KNL1, LDB3, RAD54L, PARP2, SRSF2, PLK1, CDC25B, GAS2L3, TOP2A, NRGN, CDC7, C21orf58, ARL6IP1, CEMIP, SPAG5, COQ2, KIF4A, CCDC138, KIF11, LMOD1, RRM2, SPIN4, MXD3, CDC25A, C1QTNF2, CDT1, PTTG1, CDCA2, CDKN3, INCENP, POLE, GBP2, CEP78, MEGF6, TXNDC16, DNMT3B, KIF18A, STK17B, CDCA3, CEP192, COL4A1, SAP30, TMEM71, ASPM, RUMY2, MIS18BP1, PRC1, DUT, CBR3, MCM6, CEP55, CLDN11, CENPH, DSN1, ZNF714, AURKA, COL14A1, PLCE1, TMSB15A, RAD51, POGLUT3, KIF14, PLK4, E2F2, ITIH3, CCNB2, POSTN, RMI1, DDIAS, ZNF367, ATRNL1, GKAP1, BUB1B, VIT, FOXM1, CD34, HADH, PIF1, HAUS8, MCM10, CENPF, MEST, C5orf34, CIP2A, ASF1B, PRR11, NEMP1, NCAPD2, BUB1, SPC25, CTNNAL1, ORC1, PBK, KIF18B, MYBL2, DDX11, CDK1, NRXN3, ACBD7, E2F1, HYLS1, RAD21, CDK2, CCHCR1, PDE7B, TNFRSF11B, DAPK2, CFHR1, HJURP, MZT1, HNRNPA1, SMC4, BAMBI, NUP35, GMNN, NRM, EFEMP1, CEP44, ITGA10, PDE1C, TMEM97, NEK2, COL4A2, RMI2, CENPE, WDR62, KIF15, STIL, SYNPO2, SGO1, LIN9, EMP2, FIRRM, CKS1B, FHL1, MAD2L1, FAM111B, PKMYT1, CENPU, EXO1, ARTN, MOXD1, PRELP, SACK1D, DEPDC1B, NUSAP1, LOXL2, MCM4, PDE1A, HROB, MNS1, OIP5, KCNK2, WEE1, TPX2, PRIM2, CKS2, DLGAP5, JPH2, GINS4, ELOVL2, PSRC1, CCL2, CNNM1, CENPN, OLFML2B, CDKN2C, APOBEC3B, MELK, IGFBP4, FANCA, SCLT1, LMNB2, CTSV, BIRC5, FANCG, FBXO5, UBE2C, KNSTRN, SAPCD2, TRAIP, CRISPLD2, NMU, NASP, FIGNL1, CENPI, FBXO43, FAM20C, DEK, MND1, GEN1, CDCA7, TMT1A, POC1A, TIMELESS, RFC2, TEDC1, H2AZ2, NEURL1B, BRIP1, CEP57L1, GINS2, PTGIS, RFWD3, SOX11, RTKN2, TTK, SKA1, RFC3, TMSB15B, DTYMK, WDR76, ASRGL1, MSH2, SKA3, HSPA2, TYMS, SUN2, CDC25C, GINS1, ATAD5, CDC45, H2AX, ACKR3, EPOR, PARPBP, HMGB3, PCLAF, CDC6, VCAM1, GPR137C, GJC1, KIF20B, CENPW, LRRCC1, HELLS, DBF4B, BMP4, GGH, DIAPH3, E2F8, TUBD1, ARHGAP19, MKI67, GLYATL2, FKBP5, CCNA2, IQGAP3, C5, CENPQ, SKP2, ESPL1, PSG1, CCDC150, ARHGAP11B, CEP70, G2E3, USP13, SHMT1, MCM3, APOBEC3A, NCAPH, KIFC1, CCNF, POLA1, NANOS1, PHF19, VRK1, ATOH8, DEPDC1, NCAPH2, RPL22L1, CPAP, NUDT1, CLSPN, FANCB, OPN1SW, HNRNPA1L2, NDC80, NCAPG2, HMMR, NDE1, GTSE1, SGO2, PIMREG, BRCA1, KIF22, RBL1, SASS6, NUP210, JADE1, DNA2, BCL2L12, HMGB2, TRIM59, POLE2, HMGB1, TACC3, KIF23, CIT, NUF2, BLM, POLA2, HMGN2, FANCI, RACGAP1, GPR19, ZNF724, USP1, ORC6, MCM8, TRIP13, AFG2A, GINS3, CEP128, SYT12, COL4A4, KPNA2, CEBPD, ANP32E, EZH2, CDC20, SPDL1, PPL, IMPA2, SPC24, NDC1, PTN, RRM1, KIF20A, CDCA8, NID1, LBR, RPL39L, CENPO, POLQ, NEIL3, AURKB, ARHGAP11A, ATAD2, DBF4, XRCC2, ANLN, SCML2, MBOAT1, WDHD1, ZWINT, SMC2, CCDC80, ADAMTS15, TMPO, RECQL4, TCF19, CCNB1, FANCD2, CENPK, SCARA3, GPSM2, BRCA2, TEDC2, C9orf40, CLEC2D, LMNB1, TROAP, MTFR2, GAS6, ICA1L, PIM1, MYB, CKAP2, DHFR, TK1, MCM2, SUV39H1, TONSL, CDCA7L, IDH2, RPA3, DSCC1, FILIP1L, DTL, TMEM106C, CNTRL, MCM5, C4orf46, RAD51AP1, HIRIP3, ECT2, DNMT1, CKAP2L
Column: 41389_2018_72_MOESM12_ESM.xlsx-Sheet1-Unnamed_1
Caption: Supplementary Table S2

Paper: PMC6092349
